Paper: PMC7131892 (part 135 of 222)
Gene lists read by software from the paper's tables and supplementary files (Rummagene). Names were converted to human gene symbols, whatever the organism studied; row order is not kept.

Column: NIHMS1554664-supplement-Sup_DataSet_4.xlsx-GO_PD_FB-Unnamed_19
Genes (238): ACBD5, ACTA1, AIFM2, AKT1, ALDOA, ANLN, AP2A1, AP4S1, APOC3, APOE, ARAP3, ARHGEF10, ATG5, ATM, BAX, BCL10, BCL3, BIRC3, BRF2, BTBD18, CABYR, CAMK2A, CARD8, CCL20, CCN3, CCND3, CD160, CD74, CDC42, CDK13, CDKN1A, CEMIP, CHCHD4, CHMP2A, CHRD, CLVS2, CNOT2, CRAT, CREB3, CRY2, CRYZ, CTBP2, CTSC, CXCL9, CYP11A1, DDA1, DDHD2, DDX24, DNAH6, DNAJA1, DNAJC5, DNM1L, DNM2, DNMT3A, DRD2, DSG1, DTNBP1, DYRK1A, E2F8, EDN1, ELOVL5, ELP1, EPB41L3, ERCC2, EZH1, EZH2, FERMT2, FGF8, FGFR2, FKBP1B, FOXA1, GAB2, GATA3, GBA1, GCKR, GCNT4, GEMIN2, GIMAP2, GNAS, GNAT2, GOLGA2, GOPC, GSDME, H2AX, HIF1A, HPR, HSD17B2, IFT140, IGSF9B, IL11, INHA, IP6K2, JAK2, KCNA1, KCNN2, KIF1A, KIF2A, KIF3C, KIT, KPNA6, LDLR, LGALS3, LGMN, LONP2, LTBP1, MACROH2A2, MADCAM1, MAP2K6, MAP3K10, MAP4K3, MAPK8IP3, MAPRE1, MAPT, MEF2C, MIS18A, MNAT1, MSH2, MSH6, MT1G, MTOR, MXD1, MYO3A, MZB1, NAA25, NCALD, NCBP1, NCOR1, NEIL2, NFE2L1, NGFR, NLGN1, NME5, NNAT, NPC2, NPY5R, NR1D1, NSFL1C, NT5C2, NUMB, ODC1, OGDH, OSBP, OXT, P2RY12, PARK7, PCM1, PEX13, PFKM, PGF, PHC1, PHPT1, PIK3IP1, PIWIL2, PKM, PLD6, POLE4, POLK, POMT1, PPIE, PPP2CA, PPP3CB, PRELID1, PRKAR2A, PRKCI, PROX1, PSD, PSME4, PTGS2, PTH, PTK6, PTPRS, RABGAP1, RANBP3, RASSF8, RBP5, RBX1, RFC4, RHOA, RNF4, RPH3A, RPS6KB1, RUNDC3A, SCARB2, SELENOK, SERPINB1, SESN3, SF3A1, SH3GL1, SIRT4, SIRT6, SLA2, SLC13A1, SLC19A2, SLC23A2, SLC25A38, SLC30A9, SMARCD1, SNAI1, SNAI2, SNRPD3, SPAG6, SPAST, SPDL1, SPTB, STX4, SUMO1, SYNCRIP, TAB2, TACC3, TACR3, TAS2R46, TDRD1, TERF1, TGFB1, THOC1, TIMP4, TLR9, TPST1, TRIM21, TRIM46, TSPO, TTC21B, TXN, TYROBP, UBB, UBQLN1, UBXN2A, UNKL, USP13, USP20, VCL, VEGFA, WHRN, WNT6, XRCC6, YTHDF1, ZNF385A, ZRANB3

Column: NIHMS1554664-supplement-Sup_DataSet_4.xlsx-GO_PD_FB-Unnamed_20
Genes (234): ABCA7, ACP3, ACP5, ADTRP, AKT2, AKT3, ALDH3A2, ANGPT2, APAF1, APBA2, APOC1, APOE, ARID4B, ARL6IP5, ASS1, ATM, ATXN3, AVPR1A, BAG3, BAX, BBS2, BHLHA15, BIRC2, BMPR1A, BRD8, CAB39, CAMK2G, CAPG, CAV1, CBFB, CBL, CCDC88C, CDC123, CDC14A, CDC42, CDIPT, CDK6, CDKN2D, CEP68, CHD1L, CHD8, CHMP1A, CLCA1, CLN8, COL4A3, CPEB1, CROCC, CRYAB, CSAD, CSE1L, CSNK2A2, CTTN, CXCL12, DCAF15, DCN, DEPDC1B, DGKQ, DKK3, DNAAF1, DR1, DRD4, DSC3, DTNBP1, EBF2, EFHC1, EFNA1, EIF2AK2, EPHX1, EXOSC10, EXOSC3, F12, F7, FAS, FGF7, FGFR1, FKBP1A, FYCO1, GAL, GBF1, GCM1, GGA2, GINS2, GLI3, GNAI2, GNAS, GOT1, GPI, GRHL2, GRIN1, GZF1, H6PD, HAGHL, HCK, HDAC4, HGF, HIPK2, HMG20B, HOMER3, HPCA, HSD17B14, HSP90AA1, ICAM1, IFIH1, IFT140, IGFBP4, IHH, IL12RB1, IL1B, IL23A, INPP5F, INSR, JPH2, KHSRP, KIAA0586, KIF17, KIF9, LBP, LGMN, LILRA4, LRP2, MACROH2A1, MAP2K1, MAP4K5, MAPK3, MARK2, MEIOB, MFGE8, MLYCD, MRAP2, MYO1B, MYO3A, NCKAP1L, NCR1, NDUFB3, NEUROG1, NFE2L1, NLRP2, NME8, NOG, NSD2, NSF, NUCKS1, OSBPL8, OSBPL9, OSM, OTUB2, P2RX7, PCDH15, PCGF6, PCSK4, PDGFRB, PDPK1, PFKM, PHKG2, PICK1, PITPNM1, PKD2, PLEKHA1, PLXNB1, PLXNB2, POLR2E, PPM1G, PPP1R16B, PPP3CC, PRIM1, PTGS2, PTK2B, RCSD1, RHOA, RHOC, RIF1, RNF24, RNF31, RNF4, RRP8, RTP3, RUBCN, RUNX3, RUVBL1, SERPINB3, SETX, SF3A1, SGIP1, SHD, SHOC2, SLC15A1, SLC25A17, SLC32A1, SLC34A1, SLC35B3, SLC39A5, SLCO4C1, SMARCA2, SNAP23, SNAPC2, SNCA, SNRPD3, SNX14, SPG11, SRPK1, SRPRB, STAMBPL1, SUN2, SYBU, TAL1, TAS2R31, TGFB2, TIGAR, TIMP2, TJP2, TMED2, TNC, TOLLIP, TRA2B, TRIAP1, TRIM37, TRPM4, TXK, TYRP1, UBE2B, UBE2Q1, UBN1, UBR2, UCN, UFD1, VCL, VEGFA, VPS35, WDR1, XRN1, YAF2, YBX3, YIF1A, ZFP36L1

Column: NIHMS1554664-supplement-Sup_DataSet_4.xlsx-GO_PD_FB-Unnamed_21
Genes (232): ABL1, ACACB, ACMSD, ACTN1, ADAP1, ADCYAP1R1, ADD1, ADD2, AFTPH, AGL, AGO2, AKR1D1, AKT1, AMD1, ARF1, ARHGEF2, ASB1, ATG14, AVPR1A, AVPR1B, BCL2L1, BIRC3, BMP2, BMP7, BOLL, C1QL1, CALCOCO2, CCDC47, CCL7, CCNT2, CCR2, CCT4, CD44, CDC25B, CDC42, CDC50A, CDK1, CDKN1C, CILK1, CLASP1, CLDN7, CST1, CTTN, CXCR2, DCAF8, DCP2, DDN, DDX11, DGKG, DIO3, DLG4, DNAJC7, DPEP1, DPYSL2, DRD2, DRD3, DSC1, DUSP1, DYNLL1, DZIP1, ELL, ERBB3, ERBIN, ERGIC2, ERP29, EZR, FEZ1, FGF8, FKBP5, FSTL4, FUS, GADL1, GALK2, GATA4, GNB1, GPS2, GRB14, GRIK5, H1-8, HDAC4, HIF1A, HIP1R, HIPK2, HNRNPC, HPCA, HSD3B7, HSPB8, ICAM1, IFT54, IGF1, IGFBP3, IL12B, IL15, IL1R2, ILK, ISL1, JUP, KAT2A, KAT2B, KBTBD8, KCNAB2, KIF27, KIT, KMT2A, KMT2C, KMT5B, LHB, LIF, LONP2, MAP9, MAPK1, MAPK3, MAPT, MCMBP, ME2, MEFV, MEIOC, MLH3, MNAT1, MNT, MPV17, MSR1, MYH10, MYOG, NCAPH2, NCOA1, NDUFA8, NDUFAF2, NLGN1, NPFFR2, NR1H3, NRP1, NSD2, OGDH, ORC1, P2RX7, PAEP, PCBP4, PCNA, PEX11G, PGF, PLAU, PLEKHA1, PNPT1, POLB, PPARD, PPARG, PPIF, PPP2R5D, PREX2, PRKACA, PSEN1, PTPN22, PTPRC, PTPRZ1, PXMP4, RAD18, RHOA, RNF2, RNF31, RNF4, RNMT, RP1, RPA1, RPH3A, RPS6KB1, RTEL1, RTN4R, RWDD1, SDF2, SEC13, SF3B4, SFRP1, SGIP1, SH3GL2, SH3GLB1, SIRT1, SIRT2, SKIL, SLC17A8, SLC25A19, SLC4A11, SLC6A5, SLC9B2, SMARCB1, SNAPC1, SNCA, SNRPD3, SOAT1, SORBS1, SPI1, SPTSSB, SRD5A1, SREBF1, STARD3, STAT1, STMN4, STX1B, STX4, STYXL1, SYNDIG1, SYNGR2, SYT1, TACSTD2, TAS2R38, TFIP11, TGFB1, TGFBR2, TICAM2, TMBIM1, TNFRSF1B, TPR, TRH, TRIM46, TRPC6, TRPV4, TULP1, TUT7, TVP23C, TXNDC2, UBE2D1, USP14, USP8, VPS35, VPS4A, WFIKKN2, WIPI2, WNK1, WT1, XBP1, XPO5, ZMYND11

Column: NIHMS1554664-supplement-Sup_DataSet_4.xlsx-GO_PD_FB-Unnamed_22
Genes (229): ABL1, ADCYAP1R1, ADGRA2, ADGRB3, AFTPH, ANXA1, APOA1, ARAP2, ARHGEF10L, ARL6IP1, ARTN, ASPA, ATG5, ATP13A2, ATP6V0A1, ATP8B4, AURKC, AVPR1A, BAG4, BAMBI, BAX, BECN1, BIRC2, BIRC5, BTBD10, BTBD9, C2CD2L, CACNG5, CAMK2B, CAMK2G, CAV1, CBARP, CCDC88C, CCL2, CCL22, CDC42, CELF3, CEP295NL, CHORDC1, CLTA, CLTC, CMPK2, CPT1A, CREB3, CREB3L1, CRIPTO, CSK, CSNK1D, CYB5R3, CYLD, CYP17A1, CYP1A2, DDB2, DNM1, DPCD, DTX3L, DUSP12, EEA1, EGR1, ENO1, EPS15, EXOSC3, EZH2, FAS, FASN, FBN1, FBP1, FBXO7, FBXW11, FERMT2, FGFR1, FNIP2, FYB1, GAK, GAL, GCKR, GNA15, GRB10, GRID2, GULP1, GZF1, H2AX, H3-5, HBEGF, HCAR2, HES2, HHIP, HIF1A, HIVEP1, HPX, HRC, HSP90AB1, HSPA2, HTR2A, IL2RB, IPO5, IRAK3, ISL1, JADE1, KANSL3, KARS1, KAT8, KDM5A, KIF17, LONP2, LRRK2, MAEA, MAP2K3, MAP2K4, MAP3K12, MAP3K4, MAP4, MAPT, MARCO, MBD3, MSS51, MTOR, MYO15A, MYO1C, MYO1G, MYO7A, NCK1, NCKAP1L, NCOR1, NDEL1, NDUFA5, NEO1, NF1, NINL, NPC1, NR1H3, NR2E1, NSF, NTN1, NUP214, OAT, OAZ1, ORC6, OSBPL1A, P2RY6, PABPC4, PAM, PANK2, PCK1, PCNA, PDE4B, PDE6B, PDP1, PEX12, PEX7, PGM2L1, PHC2, PHLDB1, PICK1, PIK3R2, PINK1, PLK3, PLK4, POLR2F, PPIF, PPP1R1B, PPP2CA, PPP3CC, PRKN, PRMT8, PROM2, PSME4, PTCH1, PTGS2, PTN, PTPRH, PYCARD, RAB11FIP5, RAB1A, RAB27A, RAB5C, RAI1, RANBP3, RBMS3, RGS10, RHOA, RIPK3, RORA, RTN4R, RTP1, SAMTOR, SCP2, SGK2, SGMS1, SIX1, SIX4, SLC23A2, SLC5A1, SLC6A6, SNAP23, SNU13, SNX17, SOCS2, SOX6, SPACA9, SRF, STAU1, STK25, STRN4, STX17, STX1B, SUPT7L, SYBU, TACR2, TBP, TDG, TIMM13, TIPRL, TLR4, TMED1, TNFAIP3, TNFRSF1B, TNKS, TOPORS, TRIM16, TWIST1, UBE2D1, UBE2I, UGGT1, USP16, WNT11, XRN1, XYLT2, ZP4

Column: NIHMS1554664-supplement-Sup_DataSet_4.xlsx-GO_PD_FB-Unnamed_23
Genes (218): ABCA5, ACTA1, ACTN2, ADD2, ADORA2A, AHSA1, AK7, APOA1, ARF4, ARG1, ARHGEF2, ATG2A, ATP2A1, BABAM2, BAZ2A, BMI1, BMP2, BMP4, C1QTNF3, CACNA1I, CAPZB, CBX8, CCAR2, CCL8, CCN3, CCNE1, CD44, CD74, CDC14B, CDC7, CEP72, CNOT1, CNTNAP1, COMT, CPS1, CTDP1, CUL3, DCAF7, DCANP1, DLG1, DNAAF19, DNM1L, DRD2, DRD4, DTNBP1, DVL1, EFR3B, EHHADH, ENO1, ENTPD5, EOMES, EP300, ERCC2, ERCC4, ERLIN1, FBP1, FDXR, FFAR3, FGF14, FGF8, FGFR2, FOXP1, GABARAPL1, GAD1, GGA3, GLI3, GNAO1, GNPNAT1, GOPC, GPI, H2AX, HAP1, HDAC7, HERPUD1, HNRNPC, HNRNPK, HOXD11, HPS4, HTR2A, IFT172, IL1B, IL4, IL7, INS, IQGAP1, IRAK2, IRF7, ITCH, ITIH4, ITPKA, JADE1, JAG1, JAK2, KCNE3, KLHL20, LAMB2, LRRK2, LYPD1, MAP2K4, MAPRE1, ME1, MEGF10, METTL3, MFHAS1, MLST8, MLYCD, MNT, MT3, MYLK3, MYO1C, MYO3A, NCOA5, NDUFA10, NDUFAF2, NECTIN2, NOG, NPC1, NPFFR2, NR1D1, NRG1, NRP1, NSD2, NTN1, NUMB, OGFOD3, OPA1, P2RX7, PABPC3, PALMD, PDCD10, PGM2, PHF5A, PKIB, PLAAT3, PLEKHA1, PLPBP, POLE4, POLR3G, PPA2, PPARD, PPP2R5A, PRDM13, PRDX6, PRPF31, PSEN1, PSMC3IP, PTEN, PTPN11, RAB27B, RAD18, RAE1, RB1, RFC3, RFX2, RGS9, RHOA, RIPK2, RNF40, RORB, RPRD1B, SCEL, SDF4, SGIP1, SHB, SHISA7, SIDT2, SIRT1, SLC25A17, SLC32A1, SLC5A4, SLC6A4, SNCA, SNW1, SNX21, SPAST, SPOCK3, SREBF1, STAP1, STH, STK24, STRAP, STRN, STX1B, SUPT16H, TAB1, TAF12, TAS2R60, TBPL1, TCP1, TGFB2, TGFBR1, TGFBR3, TMED2, TNFAIP6, TNPO1, TOR1A, TRIM9, TRPM4, TSG101, TSPAN32, TSPO, TUBA1A, TUBA1B, TYK2, UBE2D3, UBQLN4, UFD1, VCPIP1, VEGFA, VPS37B, WASHC2C, WIPI1, WNT5A, WNT8A, WWTR1, XPO7, ZDHHC3, ZSWIM7

Column: NIHMS1554664-supplement-Sup_DataSet_4.xlsx-GO_PD_FB-Unnamed_24
Genes (206): AACS, ABCG4, ACMSD, ADGRG6, AGO4, AGT, AKR1C3, AKT1, ALKBH7, ANGPT2, AP3M1, AP5S1, APOA5, ARHGEF5, ARL3, ASPM, ASPSCR1, BMAL2, CBLL1, CBX4, CCL1, CD207, CEP76, CIRBP, CLSPN, CNIH1, CNTF, CNTNAP1, COMMD1, CSF3, CTC1, CTNNA2, CUL4A, CYFIP2, DAO, DDC, DERL1, DHX15, DNAJC5, DNAL4, DNM3, DR1, ECT2, EHD1, ENG, ENO2, EPHA8, EPS15L1, ERCC5, EZH1, FKBP1B, FLG, FOXD1, FOXP1, FSCN1, FZR1, GAA, GABRG2, GAPDHS, GBF1, GCKR, GCNT4, GLRB, GLRX2, GLUD1, GNAI3, GNAS, GPD1, GPI, GPX1, GSDMD, GSK3B, GSN, GTF3C2, HADHA, HBZ, HES1, HGF, HIF1A, HLTF, HMG20B, HNRNPK, HNRNPU, HOXD10, HPX, HSD17B2, HSD17B4, HSF2, HYAL2, IL12RB2, IL1B, INTS6, IPCEF1, ITCH, ITGA8, ITIH1, JAK3, KAT2B, KICS2, KIF1A, KIFC3, LBP, LHB, LIF, LZTFL1, MAP2K3, MAPK1, MAPK3, MAPRE1, MCTP2, MLST8, MSH2, MSH6, MVB12A, NDUFA2, NEBL, NECAP1, NFKB2, NME3, NME7, NME8, NMRK2, NPC2, OTUD4, P2RY12, PAEP, PALMD, PAX2, PCCB, PDCD1, PDPK1, PDPR, PEX11G, PHLPP1, PID1, POLB, POLR2G, PPP3CA, PPP4R4, PREX1, PRKAG2, PRKCZ, PRPF6, PTPN22, PXDN, RANBP3, RBP7, RBX1, ROCK1, RRAGD, RTN4R, RTP5, SBDS, SDCBP2, SENP2, SETD1A, SH3BP1, SHISA6, SIGLEC15, SIRT2, SLC19A3, SLC27A6, SLC6A2, SLIT3, SLK, SMARCB1, SMPD1, SOAT1, SOX5, SOX9, SPDL1, SPP1, SPRY2, STARD4, STAT5B, STK40, STON1, STX4, SYT11, TBC1D22A, TCF3, TDRD3, TESC, TGFB1, TIFAB, TIMM9, TIRAP, TMEM86B, TNFRSF1B, TOLLIP, TOMM22, TP53, TRIB3, TRIM9, TSC1, TUBA1C, UBB, UBR5, UCN, VPS33A, WDR77, WNK4, WNT3A, XCL1, XRCC1, ZPBP

Column: NIHMS1554664-supplement-Sup_DataSet_4.xlsx-GO_PD_FB-Unnamed_25
Genes (204): ABCC2, ABCG1, ABCG4, ACADL, AGMO, AHSA1, AKT2, ANKRD54, APOA4, APOE, ARF4, ASH1L, ATP11B, BCKDK, BCL11A, BLOC1S6, BMP2, C2CD2L, CALCA, CALM1, CAMK2G, CAMSAP3, CARD8, CASP8, CAV1, CEP192, CHMP3, CINP, CRISP1, CRNKL1, CUL2, CUL4A, CYLD, CYP11B2, CYRIB, DCAF5, DICER1, DLD, DLX2, DNAJC5, DNAJC7, DNMT3L, DRD2, DUSP1, EBI3, ECHDC1, EDN1, EEA1, ELFN1, EML1, EPS15, EZH2, FABP7, FBXO7, FCGR1A, FGFR2, FOXP1, GAB1, GAD2, GBF1, GCKR, GCN1, GDI2, GNA11, GREB1L, GRK2, GUK1, HDAC4, HDAC9, HES1, HID1, HIF1A, HIP1, HMOX1, HNF1A, HPN, HSD17B1, HSP90AB1, HSPB1, IL10RA, IL4, INSR, IPO11, IVNS1ABP, KIF13A, KIF3B, KLHL20, KPNA3, LARP4, LDLR, LGI1, LNPK, LRP6, LRRC8A, LSP1, LY96, MAD2L2, MAK, MAP1LC3B, MAP2, MAP3K7, MAPT, MED17, MLLT10, MORC3, MSH2, MYO10, MYO1B, MYOD1, NDUFA9, NFATC3, NHERF1, NKX6-1, NME4, NPFF, NR1H2, NR1H3, NRXN2, OGDH, OPRK1, P2RY6, PALM, PAX8, PCGF3, PDILT, PDP1, PDPK1, PEX7, PGC, PHF23, PHLDA3, PIF1, PKDCC, PKP4, PLA2G4A, PLD1, POLR2C, PPP1CA, PPP1R9B, PPP2R1A, PPP3CA, PRDM1, PRKAG2, PRKCQ, PRKCZ, PRPF19, PSEN1, PTCH1, PTGS2, PTPN22, PTPRE, PYGM, RAB21, RAN, RANBP3, RANGAP1, RB1CC1, REEP1, RELB, RFC5, RHO, RIPK3, RNF152, RNF185, RNF19A, RPS27A, RPS6KB2, RPTOR, SERPINB3, SGIP1, SIRT6, SIX1, SLC17A7, SLC26A3, SLC2A8, SLC39A10, SLX4, SMCR8, SNAI1, SNRNP70, SPAG5, SPI1, SPINT2, SRC, SSH1, STAR, SUPT7L, TAB2, TACR2, TAS2R50, TELO2, TF, TGFBR3, TH, THOC5, TIMP2, TNPO3, TRIM21, TUBGCP6, UBE2D1, UBE2D4, UBXN2A, ULK3, VCP

Column: NIHMS1554664-supplement-Sup_DataSet_4.xlsx-GO_PD_FB-Unnamed_26
Genes (204): AADAT, ACBD5, ACSM2A, ACTB, ACTN2, AGO4, AKR1C3, AP1M2, APOC3, APOE, ARHGAP32, ARV1, ASCC3, ATP8B3, ATR, BAIAP2L2, BARX2, BBS1, BMPR2, C5AR2, CALCRL, CALM2, CASQ1, CBL, CBY1, CCL20, CCNE1, CCNK, CCNT2, CD44, CDC42, CDHR5, CDK4, CDKN2B, CHMP7, CLIP3, CLNK, CLTA, COQ8A, CORO1A, CTSZ, CUL7, CXCL9, CYP27A1, DCUN1D4, DCXR, DET1, DLD, DNAJB12, DNM2, DOCK1, DRD2, DRD4, EDN1, EHHADH, EIF2AK2, EIF2B4, EIF3D, ENO1, ENTPD5, EPB41L3, ERCC2, EVI5, FAR1, FBP1, FBXO9, FGF10, FMC1, FOXP2, FRK, GCH1, GCLM, GLDC, GPI, GPT, GSN, HACE1, HERPUD1, HMOX1, HOMER1, HOXD11, HSP90AA1, IFT172, IL17F, IL18RAP, IL23R, IL5, INTS9, IQGAP2, ITCH, KANSL1, KITLG, KLC3, KPNB1, KRT19, LCE2B, LFNG, LRRK2, MAP3K7, MAPK1, MAPK14, MAPK7, MAPRE3, MDK, METTL22, MRAP, MTF2, MTOR, MYH9, MYO1B, NDUFB10, NFKBIA, NGFR, NKX2-3, NOD1, NRBP2, OTUD1, OXCT1, P2RX6, P2RX7, P4HA2, PARP1, PATL1, PAX4, PDGFB, PDPR, PFDN4, PIK3AP1, PITPNM1, PKD2, PLA2G2D, PNLIP, PPARG, PPCDC, PPEF2, PPIP5K2, PPP1R12A, PPP1R3B, PPP2R2D, PPP4C, PRDM2, PRKAG2, PROX1, PTEN, PTN, RAB21, RAB7A, RAPGEF3, RBM22, RBP4, RIPK1, RO60, RPGRIP1L, RPS6KA5, SCP2, SEC24A, SF3A2, SH3PXD2B, SHLD2, SIX1, SLC16A8, SLC17A7, SLC1A6, SLC25A17, SLC2A3, SLC32A1, SLC46A1, SLC5A6, SMARCA4, SNAPIN, SNRNP70, SNX5, SRC, SREBF2, STX4, SYCP3, SZT2, TAS2R13, TBPL1, TBX21, TDRD1, TGFB1, TIGAR, TLR4, TNK2, TOPORS, TP53, TRIM37, TRPC7, TRPM4, TSG101, TSPO, TUBG2, TULP1, UBB, UIMC1, USP2, VAMP2, VEGFC, VPS35, WNT9B, XBP1, XPO4, YTHDF3

Column: NIHMS1554664-supplement-Sup_DataSet_4.xlsx-GO_PD_FB-Unnamed_27
Genes (197): ABCD3, ACADVL, ACO1, ADRA2A, AGT, AK3, ANKZF1, AP1M2, APOA5, APOC1, ARL3, ASCL2, ATP1A1, ATP2B4, ATP6V0E1, AURKC, AVPR1B, BAAT, BCAR1, BCL2L1, BIRC2, BLOC1S6, BMP2, C3, CACNA1H, CALM2, CAPZB, CASP1, CBR4, CCL20, CCP110, CCR6, CD2, CD320, CDC14B, CDKN2A, CEACAM1, CELF4, CEMIP, CHPF2, CHRNA3, CLIP1, COCH, CSAD, CSK, CSNK2A1, CTNNA2, CYFIP2, DCAF6, DGKQ, DHX9, DIABLO, DNAH5, DNAJC3, EDN1, ELMO1, ENO1, ENY2, ETAA1, EZH1, FAF2, FGF21, FOXP1, FSTL3, GAL, GAPDHS, GBA1, GCK, GPD1, GPS2, GRB14, GRIN1, GSTP1, GSTZ1, GTF3C3, GUCA1B, HDAC4, HDAC9, HMOX1, HOXD13, HSD17B1, HSP90AB1, HSPB1, INS, INTS10, IPO5, IRF4, ITCH, ITGB2, KCNA1, KEAP1, KIF18B, KIF26B, KLRG1, L3MBTL2, LGALS3, LIF, LONP2, LRRK2, LRSAM1, MAEA, MAP2K3, MAP4K4, MAPT, MBD5, MCRS1, ME2, MECR, MED17, MEF2C, MEOX2, MSTN, MT3, MTOR, MUL1, MYH14, MYH9, NAMPT, NPFFR2, NRP2, NTSR1, NUP42, OTUD7A, PARD3, PATL1, PAX2, PEX5L, POLB, PPM1F, PPP1R15A, PPP2R1A, PPP2R5E, PROM2, PRPF31, PTH, PTPN6, RAB27A, RAB3A, RAET1E, RAG2, RASSF1, RBBP5, RBFOX2, RBX1, RFC4, RGS1, RHOA, RNF31, RPS27A, RTCB, RUBCN, RXRA, SAMM50, SART3, SF3A2, SFTPA1, SHANK3, SLC1A1, SLC3A1, SMAD6, SMC3, SNCA, SNX27, SPATA22, SPG11, SPRR2G, SRPK1, SSH1, SSU72, STK25, STX4, SUPV3L1, TAS2R40, TBC1D5, TDRD3, TEKT2, TEX101, TIGAR, TMEM107, TNFSF11, TPR, TRIM37, TRIM46, TSPO2, TUBG2, TWF2, TXNDC8, UBAP2L, UGGT2, USP3, USP34, VDAC3, VEGFA, VPS4B, WNT2, WNT3A, YY1

Column: NIHMS1554664-supplement-Sup_DataSet_4.xlsx-GO_PD_FB-Unnamed_28
Genes (188): ABCC5, ACAT2, ADAM20, AGO2, AHSG, AK1, AKT1S1, ALX4, ANKRD54, AP1S1, AP3B1, APOA4, ATP8B3, B2M, BANK1, BCL10, BLOC1S6, CASP3, CCDC66, CCR2, CD40, CDC42, CDCA2, CEP131, CEP152, CH25H, CHD8, CLVS1, COP1, COX17, CUL7, DAO, DISC1, DLG2, DNAH11, DNAJA1, DNM2, DPYSL2, DYRK1B, EPB41L3, EPC1, EPO, ERCC2, F2RL1, FA2H, FANCC, FGF20, GCKR, GJB5, GNAT1, GNB1, GOLPH3L, GPNMB, GRIK5, GSKIP, HACE1, HDAC9, HDC, HIF1A, HIP1, HSP90AB1, ICAM1, IGSF9B, IL12B, IL6, INAVA, INS, INSR, ITIH4, ITK, JAK2, JMJD6, JPH2, KIF17, KIF2A, KIT, KMT2A, LCE3D, LGR5, LIX1, LMBRD1, LRRC15, LSM5, MAP2, MAVS, MGAM, MMP24, MMS22L, MPV17, MRI1, MSH6, MTOR, MYLK4, MYO7A, NDUFS6, NEBL, NECTIN2, NEDD4, NFE2L2, NFKBIA, NOL3, NR2E1, NRXN1, OGDH, OSBP, P3H4, PABPC1L, PANX1, PCGF6, PDCD2, PDCL3, PDGFB, PIEZO1, PIH1D1, PIK3R2, PITPNM2, PLAU, POLE3, POLR3GL, PPARD, PPEF2, PPM1K, PPP2R1A, PPP2R2A, PPP4R1, PRDM4, PRKACA, PSEN1, PTEN, RAB10, RAB11FIP1, RAB21, RAB3A, RAD51, RBP1, RBP2, REST, RFFL, RIT2, RNF40, SATB2, SBF1, SDHA, SERPINB3, SHH, SLC25A26, SLC26A8, SLC6A4, SMARCD2, SMO, SOCS2, SORBS1, SPDL1, SSBP1, STIL, STUB1, SYNDIG1, SYNE2, SYT1, TAS2R46, TBC1D22B, TBC1D5, TCF7, TGFBR1, TGFBR2, TIMM9, TIMP2, TNFRSF1A, TNFSF11, TP53, TRHDE, TSC2, UBB, UBC, UBE2D1, USP33, USP5, USP6NL, VCP, VRK1, WNK1, WNT2, WTIP, XKR8, YJU2, YOD1, YTHDF2, ZNF385C

Column: NIHMS1554664-supplement-Sup_DataSet_4.xlsx-GO_PD_FB-Unnamed_29
Genes (182): ABL1, ACAT1, ACOX2, ACVR1, ADAM30, ADORA2A, AK5, AKT1S1, ALKBH1, ANAPC4, AP3B1, AP4B1, APOA5, APOC3, ARID1B, ARSA, ASAP1, ATP11A, ATP2A1, ATP2B4, AZIN2, BIRC5, CALCA, CAMK2G, CATSPERG, CCL24, CCL25, CD40, CDC20, CDC23, CDC25B, CDK6, CHD8, CHMP4A, CLTCL1, CNTLN, CUBN, CXCL9, CYGB, DCDC2, DMRTC2, DNAH1, DNM1, DPYSL2, DTL, ECHDC2, EDN1, EEA1, ENG, EPB41L3, EPG5, ERCC4, F2RL1, FABP3, FADD, FASN, FCER1G, FCGR2B, FERMT2, FGD2, FKBP1A, GALK1, GDAP1, GREB1L, GRIK5, GRIN2C, GSK3A, GTF3A, HCFC2, HCK, HDAC7, HHIP, HIP1, HTR2A, IFT140, IL1RN, ILK, INHBA, INHBB, IREB2, ISG20, ITCH, ITGAM, ITGB5, ITIH1, KAT14, KHDRBS1, KITLG, LDLR, LIN7B, LRP6, LUC7L3, MAD2L2, MAEL, MARK2, MAT2B, MBD3, MEF2C, MTHFD1, MTMR9, MTOR, MYH7B, MYL7, MYO10, NCF1, NCK1, NCKAP1L, NDUFB9, NFIB, NFKB1, NHERF4, NUP50, ORC1, OTULIN, P2RX7, P2RY1, PARK7, PARP3, PCTP, PDGFRB, PENK, PEX7, PIK3R1, PITPNM3, POLD2, PPP2CA, PRKACA, PRKAG2, PRPF31, PTEN, PTPRC, PURB, RAB10, RAB2A, RAB3A, RAB3GAP1, RABGEF1, RBP1, REEP6, REST, ROCK2, RSPH1, RYBP, SCP2, SIRT1, SIRT2, SLC16A6, SLC17A7, SLC1A3, SLC25A4, SLC26A1, SLC27A2, SLC39A10, SMAD7, SMC3, SNAPC2, SNRNP70, SOBP, SPRED1, SPRR3, SRF, STUB1, TAB1, TAF12, TAF2, TAS2R31, TBC1D1, TCL1A, TIMM44, TNK2, TP63, TRIM54, TSLIG3A, TUBB4A, UBC, UBLCP1, USP17L2, WNT2B, XCL1, XRCC3, ZAP70, ZMYND8

Column: NIHMS1554664-supplement-Sup_DataSet_4.xlsx-GO_PD_FB-Unnamed_30
Genes (178): ABL1, ACIN1, ACOD1, ADORA1, AGT, AK9, ALKBH4, ANGPT2, ANGPT4, AP4B1, APOA4, APOE, ARHGEF5, ARSA, ATR, AVP, AVPR1A, B2M, BAP1, BMP5, BNIP3L, BUD31, C5, CAT, CCT7, CD14, CD226, CDC37, CDK4, CHEK1, CHRNA3, CSMD1, CUL7, CYLD, DAGLB, DCAF1, DCHS1, DISC1, DLD, DNAH6, DNAJA3, DNM1, DNMT3B, EED, EEF2K, EFTUD2, ELAVL2, ENO3, ENTPD5, FAF2, FBXL19, FNDC3A, FXN, GADL1, GATA3, GCK, GNL3, GPI, GRAP2, GRB10, GSK3B, GSKIP, GTF3C4, HAO2, HEXIM2, HIF1A, HIPK2, HSBP1, IL17RC, IL36RN, IL7R, INAVA, IPO5, ITGA4, ITGA8, ITGB1, KAT8, KCNAB2, KCNK2, KIF11, KLHL3, KYAT1, LGALS3, LIF, LMAN1, LZTS3, MACROH2A1, MAEL, MAPK10, MAPK3, MOCOS, MSH4, MTOR, MUL1, MYBPC2, MYH1, MYL12A, MYO7A, MYO9A, NDUFC2, NFE2L3, NFKBIZ, NFX1, NLE1, NLGN2, NOG, NRGN, NUCB1, NUMB, NUP188, OSBPL1A, PCMT1, PDC, PDGFB, PDILT, PDP1, PDPK1, PICALM, PIK3R2, PKN2, PLA2G12A, PLA2G4A, POLB, POLR2I, PPEF2, PPM1A, PPP1R15B, PPP2R1A, PRELID3A, PREX1, PTK2B, RAB21, RAB35, RAB3A, RAB3GAP1, RUVBL1, SCAMP1, SCAP, SCARB1, SCT, SDCCAG8, SENP1, SERPINB3, SESN3, SGK2, SGMS1, SH2D3A, SH3GL2, SHLD2, SLC26A7, SLC2A9, SMARCA5, SMC4, SNF8, SNX22, SPRR2D, STK10, STK4, STX1A, SYBU, TAS2R38, TMEM123, TNFAIP3, TTC1, TUBGCP3, TWIST1, TWNK, UBA52, UBQLN4, USP22, USP35, VCAN, VPS33A, VPS35, WNK1, WNT11, WNT5A, ZBTB16

Column: NIHMS1554664-supplement-Sup_DataSet_4.xlsx-GO_PD_FB-Unnamed_31
Genes (174): AAK1, ABCB6, ACR, ACSL3, ACTB, ADAM21, ADD1, AGXT, AK1, AKR1D1, ALDOC, ANXA1, AP3S2, ARL3, ATP1A3, AURKC, BAG4, BMI1, BMP5, CAPN3, CASP8, CDC25B, CDC42, CENPC, CEP41, CHD4, CHMP2B, CHMP4C, CHN1, CHRNA3, CLIP1, CMPK1, CNTLN, CORO1A, CTNS, DHRS4, DLX2, DMPK, DNAJC2, DNM2, DONSON, DPYSL2, DTYMK, DVL1, DYNC1I1, EEF1AKMT3, EHHADH, EIF3A, EPS15, ERCC2, ERN1, EVI5, F2RL1, FBXL5, FBXW5, FGF8, FLRT3, FMO2, FMO4, FOXP1, FYCO1, G0S2, GAPDHS, GID8, GNPAT, GREM1, GRIK5, GRIN2A, GSTP1, GTPBP4, GUCA2A, HIF1A, HIPK3, HSP90AB1, HYAL2, IL12A, IL1R2, IL6, INHA, INS, INSR, IPO5, JADE1, KDELR1, KEAP1, LDLR, LUC7L3, LY96, MAP3K13, MAPK1, MAPK11, MAPK3, MAPK7, MAPK8IP3, MAPT, MBIP, ME3, MSH6, MYB, MYBPC2, MYC, MYH3, NCF1, NGB, NKX2-1, NLRC4, NLRC5, NOD2, NOP53, NPC1, NR3C1, OTP, PALM, PAXIP1, PHKG2, PID1, PIK3CA, PIK3CB, PKIG, PLCL1, PLOD1, POU1F1, PPIL2, PPME1, PPP1R12A, PPP3CB, PRDX5, PRKAG2, PRKCD, PRKCE, PRLH, PRPF40B, PSEN1, PTEN, PTGS2, RAB27A, RACGAP1, RARRES2, RGCC, RHO, RIOK2, RORA, SCAP, SH3GL2, SLA2, SLC1A2, SLC35B2, SLC46A1, SNCB, SP100, SPG11, SPRR1B, SRMS, STK4, STX4, SUPT16H, SYT10, TBC1D5, TERT, TFAP2C, THBS1, THRAP3, TIMM44, TJP1, TNFSF8, TOP3A, TUBGCP6, UCN, VPS33A, WDR77, WDR82, WNT9B, YEATS4, ZC3H12A

Column: NIHMS1554664-supplement-Sup_DataSet_4.xlsx-GO_PD_FB-Unnamed_32
Genes (175): ABCA1, ABCD3, ABL1, ACACB, ACADL, ACADS, ACMSD, ACP5, ACSL3, AFP, AIPL1, ARG1, ARHGEF18, ATP9B, AUP1, B9D1, BACH2, BLNK, BMP7, CCL20, CCL22, CDC20, CDC37, CELA1, CHEK2, CHMP5, CLTC, CPEB3, CROCC, CSF3, CTDP1, CTDSP2, CYLD, CYP39A1, DCAF16, DGKD, DKK1, DLG4, DNM1, DVL1, DYRK1A, EFTUD2, ELL, EPB41L1, EPHA3, EZR, F2RL1, FCER1G, FCRL2, FERMT1, FGF20, FGF8, FOXC1, GALK1, GCKR, GNB5, GOT2, GPI, GRAMD4, HACD3, HAMP, HDAC1, HEXB, HIF1A, HMGCS1, ICE2, ICOSLG, ID4, IFT27, IFT74, IL1R1, IL27RA, IL33, IL6, IL6R, INS, KARS1, KDR, KIF20A, KIF26B, KIFC3, LRP2, LRP6, MAPK14, MPV17, MSH6, MSRB1, MSTN, MT1E, MYL7, NCF1, NCK1, NDUFAF2, NDUFS2, NEURL1, NFYC, NGFR, NOL3, NOX4, NPNT, NTSR1, OGDH, OTOF, P2RY12, PC, PDCD5, PHC3, PICK1, PMVK, PPARG, PPARGC1A, PPP1CA, PPP1R9B, PPP2R1A, PPP2R2A, PRF1, PRKAG1, PRKAG2, PRKD2, PRMT1, PRNP, PTCH1, PTK6, RACGAP1, RBBP5, RBX1, RCOR1, RHOA, RNF31, RPS6KA2, RPS6KA5, S100A14, SCP2, SEC23IP, SF3B6, SFRP1, SGIP1, SIRT1, SLC11A2, SLITRK6, SMAD3, SMARCAD1, SMC3, SNUPN, SPG21, SPIN1, SPRR1A, SSH1, STK10, SUN5, SYT10, TAB2, TADA1, TAF4, TBR1, TERF1, TOLLIP, TRIB3, TRIM46, TRPM4, TUBGCP2, TWIST1, UBAP2L, UBB, UBE2B, UCN, UFD1, VCP, VPS37C, VPS39, WASHC2C, WNT8B, YAP1, YWHAG, ZFYVE28

Column: NIHMS1554664-supplement-Sup_DataSet_4.xlsx-GO_PD_FB-Unnamed_33
Genes (174): ABCC4, ABHD17B, ABL1, ADIPOR1, ADRB2, AK8, ANGPT4, AP1M1, AP3S1, APOA1, ARHGAP10, ARHGAP12, ARHGAP28, ARHGEF1, ATM, ATP8B1, C2CD3, CAPZB, CBFB, CCL7, CCN3, CCR5, CCS, CD14, CDK1, CDX1, CEP164, CHMP1A, CILK1, CLTA, COMMD1, COQ10B, CRMP1, CTDP1, CYP1A2, DCAF13, DHX15, DLG1, DNAH1, DNAJA1, DNAJB6, DNAJC2, DNAJC6, DRD1, ECM1, EIF2AK2, ENO3, FCGR1A, FCGR2B, FGF9, FOXO3, FZD9, GAPDH, GATA3, GBF1, GLRX3, GNAI2, GPI, GZMM, HCK, HTR2A, HYAL2, IDE, IDH3B, IL1R2, IL33R, ING4, INS, JAK2, KARS1, KAT6B, KIF17, KIF9, KMT2A, LCE1D, LEF1, LGALS3, LGALS9, LRP2, LUC7L3, MACROH2A2, MAP2K4, MCCC1, MCEE, MFSD2A, MIDN, MMP2, MPC1, MTHFR, MTMR4, MTMR9, NAA35, NDEL1, NDUFV3, NEFH, NKX2-1, NOBOX, NRXN2, OSR1, P2RY6, PAX2, PCCA, PDCD6IP, PELI1, PHF21B, PKIA, POLR3F, POMZP3, PPP1R3B, PPP2R1A, PPP2R2D, PRDM7, PRKAG2, PROX1, PSEN1, PSMC2, PXK, RAB10, RAB11FIP3, RAP1B, RBP4, REEP2, RFC4, RFFL, RNF24, RNF34, RPS19, RPS6KB1, RUVBL2, SAG, SCAP, SCLT1, SCP2, SENP1, SF3B1, SGPL1, SH3GL2, SHH, SIRT6, SIX2, SLC13A4, SLC6A12, SNCA, SPP2, SRD5A1, STAMBP, STAR, STAT3, STK24, STK3, SUMO2, SUZ12, TAF6, TBX15, TEC, TGFB1, TGFBR2, TIMM50, TNFAIP3, TNFSF13, TPR, TRIM46, TRIM67, TRIP11, TSPO, UBE2B, USP10, USP40, VAV3, VDR, VRK3, WAPL, ZBTB16, ZPR1

Column: NIHMS1554664-supplement-Sup_DataSet_4.xlsx-GO_PD_FB-Unnamed_34
Genes (172): ABCG2, ACAP1, ADCYAP1R1, ALDH3B2, ALDOC, ANO6, AP2A2, AREL1, ARIH1, ASCL1, ASH2L, ASIC1, ATF2, ATOX1, ATXN7L3, AXIN1, AZU1, BLK, BNIP3, BRAT1, BRPF1, C1QTNF4, C2CD2L, CATSPERE, CCL2, CCL21, CDC23, CDC37L1, CDK13, CDON, CEP72, CLASP1, CSF3, CSK, CST7, CTDNEP1, CTNNBIP1, DCLK3, DDX4, DGAT2, DNAH6, DNAJC3, DNM1L, DTYMK, DVL1, EMP2, EPPIN, ERRFI1, ETNK2, ETV2, F2R, FBLN1, FCMR, FLCN, FOS, FRY, GAB1, GABARAP, GALNTL5, GCK, GCM1, GLDC, GLE1, GNAI3, GNAT2, GNPAT, GOSR2, GPNMB, GSK3A, HCST, HSPB1, HTR2A, HYAL2, IDUA, IKZF5, IL18R1, IL1B, ILK, ITGB5, KIT, KLF1, KRT2, LARP4, LILRA2, LRP1, LRP4, LRRK2, MAP3K7, MAP4, MAPK3, MCCC1, MCOLN1, MEF2C, MLH3, MLYCD, MT3, MVD, MXD1, MYH14, MYO18A, MYO1E, NDE1, NDUFAF2, NECAP2, NR4A3, NUP98, ODC1, OGDH, OPRK1, OTOF, PCGF5, PFN2, PHF19, PHLDA3, PLD1, PLRG1, PPP1R9B, PPP2R2D, PPP3CC, PRELID1, PRKN, PRP4K, PRPF19, PRPF3, PSPH, PTPN11, PTPN6, PXN, PYCARD, RANBP1, RELA, RFC5, RHOA, RIF1, RNF125, ROCK2, RPTOR, RTRAF, SCFD1, SCP2, SEC16B, SETD1A, SFN, SLC2A9, SLC30A1, SLC33A1, SLC4A3, SLIT2, SMAD7, SPIN1, STAM, STAT6, STX1B, SYBU, SYNDIG1, SYT10, TGFB1, TGFBR2, TIMM50, TOPORS, TPI1, TRAF4, TRIM3, TRIOBP, TUBA1A, UBB, UCHL3, USP33, VEGFA, XCL1, ZBTB7B, ZP1

Column: NIHMS1554664-supplement-Sup_DataSet_4.xlsx-GO_PD_FB-Unnamed_35
Genes (169): ADIPOQ, AKT2, ALDOA, AP3M1, APOA1, APOA5, APOBEC1, APOE, AREG, ASPM, ATAD2B, BAG1, BBS2, BCAR3, BECN1, BOK, CBX6, CC2D2A, CCDC3, CCL8, CDK5RAP2, CEP70, CIB1, CLVS1, CMTM6, CRYAB, CSF1R, CSRNP1, CTDNEP1, CTLA4, CUL5, CXCL9, DCAF4, DCHS1, DNAJB6, DNASE2, DNM1L, DUSP1, ENO2, EPC2, EPHX2, EPS15L1, ERBB2, EZR, FAHD1, FAP, FBXL19, FGF1, FGF10, FGFR4, FNDC3A, FRY, FZD3, GALK1, GNB1, GNRH1, GPR157, GRIN3A, GSK3B, HACL1, HAGH, HAP1, HENMT1, HIPK2, HIVEP1, HPN, HSD11B1, HSPH1, HYAL2, IGF1R, ITGB8, JAK3, JUP, KANSL1, KASH5, KIF21B, KMT5C, KPNA2, LAMP3, LEP, LLGL2, LRRC8C, LZTS3, MAP2K7, MAPK1, MCM9, ME2, MEF2A, MEOX2, METTL14, MIB1, MSH6, MTARC2, MTOR, MYO7A, N4BP1, NAPB, NDUFS4, NEIL2, NEK4, NEURL1, NFE2L2, NLK, NME6, NOG, NPC2, NPM3, OGFOD3, OPRM1, OTOF, P2RY12, PARK7, PAXIP1, PHKG1, PICK1, PKN2, PLXNB2, PMPCB, PPARGC1A, PPP1CB, PPP2R1A, PRKCD, PRL, PRNP, PROX1, PRPF40B, PSMC5, PSME4, QPRT, RAB43, RAB7A, RAC1, RAD51B, RAG2, RGCC, RIPK2, RNF40, RPS6KB1, SCTR, SEMA3A, SH3GL2, SHLD1, SLC1A2, SLC1A4, SLC25A24, SMARCC2, SMCR8, SNCB, SNX18, SOX10, SPG11, SRCAP, STARD13, SYNJ1, SYT10, TAF6L, TENT4B, TESC, TICAM2, TNFRSF11A, TRAT1, TRIAP1, TRIM32, TRPM7, TUBA1C, TYK2, UBE2N, WNT9B, YBX3

Column: NIHMS1554664-supplement-Sup_DataSet_4.xlsx-GO_PD_FB-Unnamed_36
Genes (166): ABCA7, ABCB1, ABCD4, ACTL6A, ACVR1, ADAP2, AGT, AHR, ALMS1, AP2A2, APOA1, APOA4, AURKB, AXIN1, BECN1, BHLHA15, C2CD2L, CAPN3, CCAR1, CCL1, CCL7, CDK1, CHD5, CHRNA3, CLASP1, CLCF1, CLGN, CLN3, CNEP1R1, CREBL2, CST7, CTSC, CXCR4, DDB1, DKKL1, DNAI1, DNAJC6, DNMT3B, DPYSL2, DPYSL5, DRD4, DVL1, DYDC2, EDN1, EEF2K, ELP5, ENO3, EP300, EXOSC3, F2R, FAM3D, FAP, FGF7, FKBP1A, FZD9, GAPDH, GBP1, GNAQ, GPI, GREM1, GRPEL1, HACD3, HDAC1, HDAC5, HIP1, HNRNPK, HOXB13, HSD17B4, IK, INKA1, INTS2, IP6K1, IQGAP1, IRAK3, JAK3, JUN, KAT6A, KCNA1, KIF17, KPNA7, LMBRD1, LRAT, LRRC8D, LYN, MACIR, MEIOB, MNDA, MTARC1, MTFR1, MYH9, NDUFB6, NF1, NFKBIA, NRBP1, NTRK2, OPRK1, OTOF, PC, PCGF3, PDCD2, PEX16, PFKFB4, PICK1, PITRM1, PLOD1, PON3, PPIL2, PPP1R9B, PPP2CA, PPP2R5A, PPP3R1, PROX1, PRTN3, PTN, PTPRZ1, PURA, QKI, RAB1A, RABGEF1, RDH12, RELA, RNF2, RSAD2, SDCCAG8, SENP1, SEPTIN4, SFRP1, SH3GLB1, SHF, SLC18A3, SLC27A1, SLC4A10, SLC5A9, SMO, SNRPD2, SPRR4, SSH1, ST3GAL6, STARD4, STK3, STON1-GTF2A1L, STXBP2, SYT5, TACSTD2, TEX14, TGFB1, TIPE3, TNFAIP3, TNFSF13, TRIM16, TSC1, TSPAN15, TUBGCP4, UBA52, UBB, UBE2W, UBE4B, UIMC1, URAD, VASH1, WNT2, WNT4, XCL1, YEATS2, YY1, ZC3H8

Column: NIHMS1554664-supplement-Sup_DataSet_4.xlsx-GO_PD_FB-Unnamed_37
Genes (164): ABL1, ABL2, ACCSL, ADAR, AGBL4, ALDOC, AP3M1, APOE, ARAP1, ARHGEF10L, ASPM, ATAD5, ATP5F1B, BAG2, BAX, BBS4, BDP1, BRCA2, BTBD8, C2CD5, CAT, CAV2, CCDC88A, CCL24, CCN1, CCNE1, CCT8, CDC50B, CHD8, CKS2, CTSC, CYP7A1, DCLK2, DDX27, DELE1, DLX1, DNAI1, DNAJB6, DVL1, EDN1, EGR1, EPB41L4B, EPHX2, ESRRB, ETV2, FAR2, FERMT1, FOLR1, GAPDHS, GATA3, HADHA, HADHB, HAP1, HBQ1, HDAC2, HDAC7, HEXIM1, HFM1, HIF1A, HILPDA, HOMER2, HSF1, IKBKB, INS, IRGM, ITCH, JUN, KARS1, KDSR, KIF15, KMO, KPNA4, LAMP3, LIMK1, LXN, MAP1LC3C, MAP3K5, MAP4K4, MAPT, MAS1, MEAF6, MECOM, MEN1, MORC3, MPP2, MTMR3, NAA30, NCAPH, NCBP2, NDUFB8, NEK2, NFATC4, NKX3-1, NLRP10, NME1, NPNT, NRP2, NYAP2, OSBPL9, OTUB2, P2RX5, P2RY6, PF4V1, PHF13, PISD, PITX1, PKP3, PLRG1, PPARD, PPARG, PPP1CB, PPP2R2A, PPP3CB, PPP3CC, PRDM8, PSEN1, PSMC3, PTCH1, PTPRZ1, PXN, RAB1B, RAB3A, RAD51D, RAE1, RBX1, RPS6KB1, SCARB1, SEC24B, SF3B6, SFPQ, SFTPC, SH3BP4, SHH, SIRT4, SLC26A9, SLC46A2, SNRPB, SNX17, SPIRE2, SPP2, STAG3, STAT6, STK25, STK3, SYNE2, SYT11, TBP, TFAP4, TNPO1, TOB1, TPI1, TRAP1, UBE2D2, UBE2D3, UBE2I, UBR5, USP46, VWA2, WASHC2A, WDR62, WNT6, XCL2, ZC3H13, ZNF148

Column: NIHMS1554664-supplement-Sup_DataSet_4.xlsx-GO_PD_FB-Unnamed_38
Genes (161): AAK1, ABCC4, ACOX2, AP2A1, AP3M1, APLP2, APOA1, AREG, AZU1, BCKDHA, BIRC7, CACTIN, CAV2, CCL7, CCT3, CD28, CD300C, CDC37L1, CDK6, CEACAM1, CEP131, CHMP6, CHRNB4, CNTRL, CRYAB, CSF3R, CUEDC2, CYTH1, DCST1, DNAH8, DNM2, DNMT3B, DRAM2, EFNA3, EGFR, EGR1, EIF4G1, ENO2, FERMT1, FTCDNL1, FZR1, GABRG2, GAS6, GBA1, GHSR, GLMN, GNAS, GPLD1, GRPEL1, GSK3A, GSTO2, H2AX, HBA2, HSPA8, IFT140, IGLL5, IL13, IL2, ITCH, ITGB7, KAZALD1, KCNQ5, KCTD17, KDM2B, KDM6B, KIF18B, KIF2A, KIFAP3, KLF2, LCE3A, LDLR, LGR4, LHX3, LILRB4, LIN7B, LTBP4, MACROH2A1, MAN1A1, MAP2K4, MAP3K13, MAPK1, MAPK14, MAPT, MT1X, MYOG, NAMPT, NAPB, NDUFV1, NFATC2, NME2, NMUR2, NOS1, NOX4, NR5A2, NTRK2, ORC2, P2RX2, PATL1, PEX16, PEX5, PEX6, POLR2K, PPARD, PPARGC1A, PPIE, PPP1R12A, PPP3CB, PPP3R1, PRDM9, PRKAR1B, PTGS2, PTPRC, RASAL2, RBBP5, RBCK1, REST, RET, RHOA, RIOK1, RNF4, RNF40, ROR2, S100A7, SCCPDH, SCUBE1, SDC1, SERPINA12, SETDB2, SF3B1, SIRT1, SIX2, SKAP1, SLC10A7, SLC26A11, SLC45A3, SLC4A11, SLIT2, SNRPB2, SORBS1, STARD3, STX11, SUN2, TAF10, TCF3, TELO2, TGFB1, TICAM2, TIPE3, TMEM102, TNFAIP3, TNNC2, TOX3, TP63, TUBGCP6, TUT4, UBAP2L, UBE2V1, UBR5, USP48, UVRAG, ZBTB16
